Paper: PMC7116321 (part 2 of 3)
Gene lists read by software from the paper's tables and supplementary files (Rummagene). Names were converted to human gene symbols, whatever the organism studied; row order is not kept.

Column: EMS85984-supplement-Supplementary_Table_1.xlsx-Supplementary_Table_1-Unnamed_8
Caption: CDK11 siRNA. CDK11 depletion resulted in down-regulation of 1131 genes (log2FoldChange<-1, p-adj<0.01) (Fig. 1a, **Supplementary Table 1**)
Genes (1623): ITPKC, CBY1, MOK, SDSL, SLC2A9, GINS2, TCF7, EEF2KMT, PLCD3, DTYMK, KMT5B, CAMK4, HECW1, GRIN2D, FBN3, ATP1A3, CRBN, SET, VCL, SOCS2, CAMK2B, WEE1, OXCT1, ACAT2, CLSPN, MAN1C1, PRICKLE1, MNX1, GPAT3, OAS3, C12orf57, PRPS2, BTG2, HEG1, STARD8, SHISA8, TLL1, CDA, TRAFD1, VRK1, TAS2R13, MOCOS, CDCA8, CBLB, SEPHS2, ANKLE1, RHOD, TIPIN, DIPK1B, GDPD2, CORO1C, KIF15, MCAM, HSPA8, SMC2, EFNA5, HMOX1, SLC4A4, GPR161, MTBP, NTPCR, MTFR2, CCND3, E2F7, RAB27A, B3GALT5, MGST1, GGCT, KIAA0040, PRADC1, C2, ID2, TMPRSS5, WDHD1, H2AC20, SH3BGRL2, CRHR1, APOL2, WDR62, EME1, P2RY1, GPR156, SSC5D, OLFML2A, LHX2, TCP11L2, POLR3K, DLG5, ABHD2, UBE2T, HNRNPF, BSDC1, PRKAR2B, F12, GPM6A, HR, FH, SLC44A5, NMU, KCNS3, WDR72, CENPK, DMBX1, IFI44, PAX6, ACLY, SCN2A, DYNC2LI1, C1orf21, NIPAL3, RFX3, GATA2, CDT1, GRB7, COL17A1, GNPTAB, ARL4C, PSRC1, LIN7B, FAM120C, CPLX1, SLC39A6, ARHGAP33, C2orf66, TWF1, INPP5D, B3GALNT1, FOXO6, GINS4, AMDHD1, HIC1, HEATR5B, RIOK3, ZNF823, NLRP1, DNAJC5G, ASB8, PDZD7, SCUBE1, KIAA0408, BARD1, DLGAP5, WNT9A, MBOAT2, DCLK2, CMC2, IQGAP2, CENPM, CENPF, CACNA1A, CDCA4, FAM124A, HS3ST3B1, ISOC1, SLC2A13, PCMTD1, SPTSSB, PRF1, DNAI7, ZNF724, NRP2, GFPT2, SPTB, GDF15, PIM1, ABCA1, BBC3, KLF3, MRPL35, TP73, KRT23, NECTIN4, ITGB5, PCYOX1, GGH, NRG4, ATP1B3, PABIR2, ATP2A3, GDF11, STARD9, CFAP69, IL31RA, PTPRH, ZNF395, FIBCD1, CNPY3, CYB5R2, E2F8, FHIT, SYT13, SLF2, FZD1, ADIPOR1, RRAS, KIAA0825, ERFE, MAPDA, NUBP1, TMEM201, NRGN, PDK3, MGLL, PLK4, CCN2, PTPRU, TEX14, CDH24, CTSC, SGCB, SYTL1, FLVCR2, OLFM2, LRRC42, GADD45B, LHX4, TLCD4, TSEN15, CCDC120, MSI1, TRPC1, MMP24, EBI3, SIX1, ARPC5L, ABITRAM, KIAA1671, AURKC, ABCB10, H2AZ1, DHRS7B, RAB5A, RIMS2, NUF2, ING4, CD68, HYLS1, RAB27B, CDH15, C21orf58, FANCD2, GABRE, ACRBP, SLC22A13, SPOCK2, PROM2, MCM2, EBP, SYNE2, CIB2, SIX4, CAVIN1, MSRB1, KIFC1, PHTF2, WSB1, SLC6A13, C11orf86, PBXIP1, PRNP, ANXA1, FNBP1, TBC1D9, FEN1, HSPB8, ECT2, SHCBP1, SLC43A3, KIF23, H2BC18, CPD, APOBEC3D, CYCS, ATG2B, TP53INP2, USP46, TTK, SLC30A3, SPEF2, SCN5A, MESP1, LMLN, TIFA, DCAF6, STK40, MRPL13, NCAPG, HEBP1, CLIC3, ESRRB, TEX30, LPGAT1, POFUT4, SNCG, CGNL1, TBX1, SEMA3G, DGKE, MIMS2, SLCO6A1, XPC, NRP1, RUNDC3A, DNAI3, CIP2A, TEDC2, S100A6, JUND, PDE4C, PLOD2, MYBL1, TMEM121, BAG4, DCLRE1B, KLRD1, SLAMF7, REEP4, IQGAP3, HBP1, TMC5, KNSTRN, NPR3, B3GNT2, LRRC27, FUT4, BCAP31, B3GAT2, IFT88, DOCK8, ADISSP, FAS, DRP2, TONSL, CDC25C, MINAR1, SPRY4, PPP1R3E, OGG1, CORO1A, H2AX, GDA, ITGA7, MCM10, GMPS, TEAD4, AURKA, EPHB3, KPNA2, RMI2, DUSP16, EML6, H2BC21, AMDHD2, DEPDC1B, TTC28, KLF2, KDM6A, SLC26A6, MCM8, CDCA2, ARHGEF39, ZNF133, IGSF1, TRPV2, ANKRD24, TMPO, KCNK3, REEP1, RMI1, LHX6, FAM111B, SEPTIN3, NR3C1, RBBP9, RHNO1, ALMS1, P3H3, TMCC2, ENTREP1, TEDC1, OAS2, KIAA1549L, FRMD8, AIF1L, INTU, GPR157, GMNN, NPC2, FANCA, TMED7-TICAM2, TTLL13, POLA1, ZBED2, P2RX7, CYB561A3, EBF2, MYO1E, H2BC13, SH3PXD2B, GRAMD4, KIF4A, RXRB, OSBPL6, TMEM37, SLC16A12, PRIMA1, CDO1, ELMOD1, POLA2, C2CD4C, RBL1, LIMS1, COL13A1, IL16, CHPF, CETN2, RECQL4, KLF11, CHAF1B, SUV39H1, ATRIP, CDS1, ESPL1, PFKFB2, SORCS2, TROAP, WDR13, FBXO5, AADAC, CHST6, MDM2, HAT1, DGKA, GNB1L, TNFSF18, ALPK3, NGFR, DOK3, ESCO2, PDE1C, DUSP8, HSPG2, F3, H2BC4, PLCB1, HES1, MAST4, SERPINB5, NTRK1, KLHL35, ZWINT, GRK6, SESN1, RNF182, NXPH4, E2F2, LGALS9, SNAI1, RBM44, PRC1, ELOVL3, PAQR4, SLC4A8, CENPU, DENND2B, PRIM1, HAUS6, BZW1, TUBB, SVEP1, SLC5A3, TK1, GSTM2, HELLS, SCG5, MXD1, KIF14, TYMS, VAMP1, PRKCQ, MSX1, WNK2, ERCC6L, HSD11B2, IL17RB, MXD3, CASP9, ALDOC, TCTA, TST, BCL2L13, H2AC25, TACC1, MAGT1, RAD51AP1, LYPD3, CFAP161, MMGT1, VAT1, SLBP, ARHGEF26, TRIM2, TMOD2, DNAAF11, NPTN, EPB41L1, TNFSF4, METRN, CHAF1A, EFCAB10, SLCO3A1, RAB5C, NIPSNAP1, FUT1, CCDC18, CAPN8, TUBG1, H2AC21, SLC25A35, KDM4D, CNTNAP2, CCNDBP1, NDC1, MUC4, BPNT2, H4C3, GAS2L3, BBS12, SMC4, DHRS13, RBKS, MYT1, CENPP, HNRNPAB, RPGR, ANP32E, POLQ, SPDL1, TPX2, PRRT4, CENPN, CLPTM1L, ZNF503, CNN2, KIAA1217, CALB2, S1PR5, COL4A5, ELFN2, NME5, GBX1, CDC20, DACT3, ARL6IP6, TTLL11, PSD3, LRRIQ1, BMPER, PHLPP1, APOBEC3B, ELF3, VWA5B2, PLK1, VWA7, RHBDL3, ASRGL1, KLHL30, PDP2, SOX7, BRI3BP, ABCC3, BCO2, SELPLG, TRIML2, HPCAL4, LOXL4, CEP126, FHOD3, ABHD4, SIRT6, SCD, EFR3B, CELSR2, PKMYT1, NTN4, R3HDM2, PASK, BLM, NEIL1, LIPE, TFCP2L1, CYP4F3, SNRNP25, COL4A6, NEMP1, PEDS1, BTBD2, ARL14, SLC26A2, UBE2C, NCAPD2, GPR158, ATP6V0A2, SAT1, RB1CC1, ANKRD42, TMEM40, ZNF337, PDGFRL, PPIH, DNA2, AMOT, INPP1, DTX3L, IARS2, BHLHE41, LAMP3, KIF18B, CYBB, RFWD3, AKR1B10, ASPNAT, BRICD5, TMBIM4, PTTG1, SERPINE2, IFIT2, BRCA2, CENPQ, POLD4, FXYD6, LRR1, TRIM69, FOXP1, IL6R, SIRPA, RAB26, FASN, CDC25A, STEAP1, IFT140, MZT1, ECHDC2, TUBA1C, SCART1, DRC3, PPIP5K2, ASTN2, FAT1, MGME1, GGT5, DPYSL2, TIGD7, LIPH, THBS1, IFT27, ADORA1, ZSWIM4, PNRC1, GRIN2C, NCOA3, BRIP1, KCNK5, ATP2C2, VEZT, KCNQ1, SPC25, SLC6A17, PIMREG, RAD18, NOXRED1, ELAPOR1, ATOSB, PLAGL1, JPH1, RGMA, PGM2, RELL1, CCSAP, GLO1, PRRG2, UBA7, ATF3, LRRC8C, SIGMAR1, NTHL1, ABCA12, EEIG1, SUSD2, SYNGR3, GAS1, VSNL1, ABCA3, KCNQ2, LRRC37A3, CEACAM1, ARHGAP11A, SLC7A2, JADE1, TMEM64, DNAAF9, MAPK10, MMACHC, THSD1, KCND1, IL22RA1, EGFR, CDK11A, LONRF2, LSM3, ITPRIP, LAMA2, NAT14, FHL3, TLR10, MUC16, DZIP1L, RADIL, MOSPD1, RBPMS2, CACNA2D2, ANKRD62, CDKN3, ANO1, NUDT19, STRA6, DCLRE1A, ALG10B, SLC2A4, TERF2, TCF19, MYOM3, CNTNAP1, FAM20C, DYSF, H2BC15, COQ4, PXDN, ATF7IP2, MT1X, CALCOCO1, LOXL3, DNAJC18, PGRMC1, FBLN1, CTHRC1, SPAG5, HMGB3, PRRT2, ZNF266, PAQR8, POLD1, SLCO4C1, BTBD19, ITGB3BP, CD163L1, NUDT15, RPS27L, MMD, TNS4, KCNMB4, SPATA12, HAP1, MYBL2, AUNIP, PEX6, NR2F2, ATP6V0E2, ARID4A, ZNF497, GABARAPL1, KPNA3, H2AC13, TMOD1, TMED10, PTGER4, CTSV, GLB1L, ERVMER34-1, ZNF703, HJURP, FLACC1, ENKUR, CENPA, LOXL2, TMED5, GAB2, TTLL6, MYO1A, ZFP90, PIGK, FN1, MAP3K13, EXO1, ANTXR1, MCMBP, OIP5, CHRD, MXD4, B3GAT3, CCDC90B, MYLK, WDR76, RAB15, ZNF620, MSH2, CBX2, SLC13A3, ATOSA, MALT1, RMND5A, FBXO32, FANCB, DDT, AURKB, ZFP36L2, EGFL8, THSD7A, TBCD, COL12A1, NCAPH2, SULF2, NUSAP1, LRP12, C19orf33, FSD1, PAPSS2, PPP4R4, FRMPD3, MCM7, XRCC3, KIF22, SLC1A3, EFCAB11, RFC4, TRHDE, FIRRM, LRP4, APOLD1, FHL1, RECQL, STIM2, ITGA2, FHDC1, CAPN5, PHF10, GPR87, PHOSPHO1, ENPEP, SLC44A3, TMEM45A, SNX29, RSPH1, MPP1, TNFRSF13C, REXO5, NCAPH, LDHD, LYPD5, SLC4A7, H3C12, IGFLR1, POC1A, GULP1, USB1, H3C4, SESTD1, GYS2, CENPE, HOXC13, RAD51, KCTD15, TICAM2, RTN4R, RAD54B, MRPS26, CDNF, NAV2, MSH6, CLEC2B, ALS2CL, N4BP2L1, SDF2L1, PI15, STAT6, SLC46A3, BAMBI, NOTUM, RDH12, SSBP2, NRM, CKAP2L, SLC1A4, ALPK2, ADGRV1, PMEL, PRR4, SPAG1, RAPH1, UBE2S, CSRP2, COQ10A, GRHL3, BTBD8, CDK1, RGS3, KIF5A, PHF19, ASPM, CENPI, HOXA13, NLRP4, KIF26B, MYLK2, CYP3A5, TPRG1, SH3BP1, NTN1, CEMP1, VAMP5, HYAL1, H2BC26, NEXN, SPOCD1, DARS2, LRRC66, CCNA2, SMAD6, RRM2, LRRC26, CCDC92, MBOAT1, ZC3H6, ZSWIM3, STIL, UGGT2, PTGFRN, MYB, THBS3, SKA3, ANKRA2, SLC38A12, TOP2A, TUBA1B, SVIP, HMCN2, SLC6A20, LYPD6, FRK, MSRB2, LRSAM1, WBP1L, DCP1B, TUBB4B, PTCHD4, NOD2, ZNF365, KRT8, AASS, RETREG1, RNASE1, NXPE3, KLHL15, ATG9B, PMP22, NKX3-1, KDM6B, ARF5, BRD10, ZNF227, FAIM, STRIP2, PLCG1, GRAMD1B, GALNT13, SHROOM1, DSCC1, TREX1, MSX2, SPC24, IL18, SPATA6L, ATAD2, NEB, TMEM158, LANCL3, TSPAN13, EMP2, DUSP9, FLNA, PRRT1, KLHL31, CLN6, MTHFSD, LRRC75A, RNF133, CMTM4, HS6ST2, ORC1, MTHFR, SCUBE2, ZSCAN30, IQCN, IL18R1, ITGB8, DSN1, ARL4A, KNL1, PRKG2, MINPP1, CDKN2C, LRRCC1, RNASEH2A, NUDT13, LRRC45, CDC7, IPCEF1, TPH1, GCNA, PAXX, RTKN2, PHKB, SERTAD3, GLDN, FAM241A, SERPINB9, RUMY4, F5, HMGB2, LRAT, KHDRBS1, KLF7, DAPK1, INTS3, HSPA12A, CCR6, HYAL3, TNFRSF19, NEK5, TERT, ZNF219, CDK6, GFOD1, TSPAN12, MCF2, CCDC3, CATIP, DTNA, PNISR, SCN1B, PRR11, HASPIN, UGT8, PLD6, STARD7, NFYB, CREBRF, ELAPOR2, B4GAT1, FGFR3, AFAP1L1, SETMAR, RAD54L, NSD2, MAD2L2, RHEBL1, PLA2G6, TNFAIP3, HBE1, KRT81, NEURL1B, DOCK11, TUFT1, LNX1, KDM4B, NME7, MND1, GEN1, JOSD2, LAMP2, HCN4, ACTA2, RAD1, SCN9A, TET2, SACK1D, STON1, RIDA, FAM32A, MCM3, RINL, NXPH1, MLPH, CMPK2, FAM171B, PDK4, LRP8, CRYBB3, PLCE1, ZNF274, ZNF419, FAM149B1, PAG1, MAT2B, FANK1, CLEC4A, TNFRSF10C, RUMY1, PGPEP1, SKIDA1, STXBP6, VEPH1, SEMA3D, ATG12, CD83, DBF4, NEDD1, DGKG, SLC38A3, TIPE1, ARHGEF40, VWA5A, PPL, SEC14L2, MAP1A, SCEL, DDIAS, TNIP1, FAM13C, MAD2L1, POPDC1, GNAZ, RPS6KL1, CNN3, GPR3, TMSB15B, CENPL, FOXP2, ZSCAN31, STC2, BMP6, BCL2, HSPA1B, GPR137C, BAX, SCARA3, KISS1R, LYPD6B, CAPS2, ZNF519, HPSE, H1-4, C2orf72, CKAP2, TJP3, ADAM21, NMNAT3, ATAD5, MCM4, SLC12A2, FBXO36, RGS6, YPEL5, STOM, MFSD2A, NPTXR, ST8SIA6, SMAD7, SYT12, CHMP3, ADAM11, PTAFR, FGF19, DPH1, CLGN, GASK1A, TAS2R10, RBP1, PLEKHD1, UGGT1, ATXN1, CD274, GPRIN3, DPCD, MYPN, C1S, FBXL2, DLX1, PDGFB, CDKN2B, ZNF711, C1QTNF6, SLC7A1, SGPL1, LAMB3, BUB1, AQP3, C5orf34, HPF1, FRMPD1, UCP2, H2AZ2, TMEM97, TFPI, RACGAP1, SRR, MOB3B, ZNF76, TRIM62, SLC44A1, PTDSS1, KCTD12, HCCS, LTBP1, IQUB, TNFSF9, KSR2, TTPA, ICOSLG, SYBU, KDM1B, CHTF18, ITPKA, NDRG4, ARSB, LINGO1, MAP7D2, CCDC138, CYB5B, NR1H3, BCL2L12, RBMS3, CIRSR, TOMM5, SAXO2, DMRTA1, POLE, SPTBN4, RBM48, MFAP3L, DEPDC1, ZNF596, CACNA1D, COL16A1, STAT4, CIT, FGF9, EPHX1, RPP25, TMSB15A, DNAL4, LGI3, EAPP, SPP1, NTAQ1, KPNA7, H2BC12, H3C15, CTNNB1, FZD4, SPACA9, KDM5B, SPHK1, GALNT10, DNAI4, SYCP2L, PPP1R3B, LZTS1, GPX8, PAPOLB, B4GALT2, GNB3, C12orf75, COL20A1, LIAT1, LPCAT2, STARD5, SLC25A48, PTGES, ZNF608, ADGRB2, DNMT1, ARRDC4, CCDC191, OSCP1, CABLES2, ACP7, PPIL6, IGDCC3, MUC19, FAM43A, CYP4F22, VGF, TLCD3A, CDKN2D, CHIC2, PELI3, PRDM11, H2BC11, MAP3K6, DEPTOR, CPO, PEG10, WARS1, METTL27, H3C14, OSBPL9, TIMM10, CEP131, GNPNAT1, ABI3BP, SUMF1, ABHD14A-ACY1, PC, TCP1, PLPPR4, SGO2, TMEM160, PAPLN, HMMR, IKZF5, PADI3, CCNE2, CDCA3, ZNF440, PRR5L, OPLAH, DNAH10, ADAT1, CDC45, CCDC30, RFC1, CDKN1A, GAS6, ASPHD2, GPR55, FGFR2, FOXM1, CHST2, GPC4, HES4, ICMT, SORBS1, BCKDHA, UHMK1, TTF2, ADAM20, FAM229A, FAM219A, FANCG, EFNB2, SAMD1, CAB39L, ZBTB7A, BRMS1L, TSPAN1, PXMP4, NR1D1, RASGRF1, RGS14, PDE12, LIMCH1, ALOX5, GAREM2, ASF1B, ADAM19, CREB5, IMPG2, FTH1, RPA3, GPRC5B, PTPRN2, NEK2, UNC5CL, RADX, SPDYA, DHCR24, ZC3H12D, SEC14L5, TSN, SLC9A6, KNTC1, AGPAT4, ACD, DHFR, LVRN, CCNB1, OBSL1, IRS1, ZFHX2, ARL6IP1, MMS22L, LSM11, GCNT3, NDRG2, C1orf116, TMEM147, DCDC1, TEX9, AHNAK2, TIGD3, H2AC11, IFFO2, FOXRED2, PPARGC1B, SLC22A1, CCNF, COLQ, RALGPS1, ZSWIM6, HES6, BIK, TOM1L2, PRDM1, APOBEC3H, RAET1L, ZCCHC12, TRPV6, EXOSC6, FOXC1, PDLIM3, RFC3, KHNYN, RASGRP2, MAT1A, SARDH, TP53I3, C1QTNF1, CLTA, F2RL1, CLBA1, GRPEL1, FAM3A, ADAMTS14, ZNF624, SERPINF2, PGP, PAQR3, ETV4, ENPP1, TRPV1, PBX3, PLGRKT, TPM4, ACACB, BBOF1, LPXN, FER1L6, SATB1, CD226, CDV3, USP40, NIP7, SORT1, TAF7L, MED12L, CLEC18B, ZNF160, NEIL3, CCNG2, MBTPS2, ADAMTS2, SORL1, NOXO1, NR1H2, JMY, SAMD9, ATG14, MTSS1, SLC26A7, VDAC1, PLEKHG2, TMEM234, ALDH3B1, SOX18, REEP6, MYORG, PDE10A, TRIM47, POLE3, TICRR, UNK, SLC35F2, ACER3, SH3PXD2A, TRAIP, IMPDH1, EIF4EBP2, TMEM203, CD22, PDCD4, E2F1, DTL, GLI2, ANLN, NCAPG2, KLF8, LARP4, RASSF4, SEMA6A, SP140L, PIERCE1, PHLPP2, WDR19, TXNDC16, RUMY2, TAS2R50, PLXND1, DDX11, EGF, POGLUT1, RFC5, RHOB, TMEM18, EPHB6, EBF4, KLF12, MYO18B, CCDC157, GCH1, SKA1, TSC22D3, NDC80, S100A14, HMCES, CTSD, RBM15, ZNF438, TOE1, H4C8, RRM1, ST14, MCF2L2, DHRS2, PYM1, ZNF367, TECTA, CEMIP, KHK, KCNG3, SGO1, FBXL20, LRRC3, SELENOP, NTSR1, MORC4, BFSP1, SKP2, MCM6, RBM5, SCRN1, H1-2, FANCI, ENO2, KIF11, SUV39H2, ITPRIPL1, CD36, AXIN2, PDCL2, PIF1, CCDC17, RPL19, KIF20A, KRTAP3-1, ICA1, JUN, LZTFL1, CLCN5, RUNX1, MYH15, EIF5A2, RFLNB, KIF26A, PIGX, PPFIA4, XYLT1, HAUS1, H3C13, CPNE1, BUB1B, SLC22A14, FBLN7, GTSE1, CHRNA5, PRSS53, IFNAR2, WDR45, BAZ2B, GPNMB, NR4A1, AP3S1, LRRC58, TMEM59L, LMNB1, MKI67, TLNRD1, CDCA7, PBK, DEGS1, LONRF3, PLA2G4D, CDC6, CFLAR, ITGB1, TRIM9, TBC1D31, SLC6A12, MBD5, TMEM237, KIF9, CEP72, PSORS1C1, TAP2, NAB2, NRTN, TBX15, ODF2L, FRMD4A, KIAA0319, MAP2, SMIM13, XRCC2

Column: EMS85984-supplement-Supplementary_Table_5.xlsx-Annotated_diff_Ca_Ser2_36h_vs_s-Unnamed_8
Caption: collapse of the P-Ser2 signal on RDH genes (Fig. 5c-e, Extended Data Fig. 7b, **Supplementary Table 5**)
Genes (2043): TERF2, TRIP13, TLNRD1, TST, IGF2BP3, SLC22A23, GDI2, FABP5, KAT14, SKA2, OR51M1, H2AC6, FAM219B, TRAF2, CRLF1, PUS3, BAZ1B, HSPH1, MPP1, CDT1, PYCR3, GPX8, CDHR2, HNRNPDL, CAMK2N1, PCSK6, HGS, LCT, POLR3H, PPP1R18, SMG9, TOPBP1, TSPAN4, MRPL33, LTBP4, IL10RB, PIAS4, SLC52A2, H2BC15, PIN4, DNAJB14, ZNF646, ADCY3, RABEPK, TTF2, STAT6, CALM1, ATP5MC3, GEMIN4, VSNL1, SLC25A35, MSI1, ITPR3, AJM1, STK40, NAP1L4, IMPA2, SMC1A, FAAP20, PLXND1, GAPDH, SLC25A5, ZBTB32, BUB3, COG8, JOSD1, AVPR2, PTPN18, JADE2, ZNF324, CERS1, TUBA3D, HYOU1, EGLN3, SCN1B, RUNDC3A, KITLG, RBM42, DUS2, E2F1, H2BC11, NOL12, SET, GPT2, NOP2, FKBP2, UBE2S, SLC35B2, LAMP1, BCL2L1, MTIF2, RHOT2, NHERF1, RPS23, GPATCH4, PITPNM3, VAV2, RPL23A, WDR33, CHAF1A, CHAC1, ASB16, ZNF598, ACSBG2, FKRP, VARS1, TXNRD2, CLDN5, SPACA6, MFRP, ADHFE1, SURF1, CGGBP1, MLX, DKK1, NOL6, LRPPRC, GSE1, SERPINF1, PWWP3A, HNRNPC, BDH1, HOXB9, ABCA7, MTRF1L, PRKAG1, B3GAT3, MYO19, BCL7C, ARHGAP42, ANKRD9, MARS1, CCDC57, TBC1D8, TMEM200B, CENPE, LAG3, ATP5MF, RPSA, RASSF1, UCP2, LAMTOR5, ASF1B, ZIC5, TK1, EGR1, MCM5, CCDC137, ZNF496, TFRC, NAT9, MUL1, OVOL2, KIF14, GPAA1, METTL23, LENG8, PLCD4, IGFBP2, WWC3, LHX4, LGALS3, TMEM258, TBC1D20, OSBPL5, INCENP, TXNL4A, DENND4C, PBK, SLC4A3, POLD1, GRAMD1A, HRC, HIGD1B, C8orf33, PIDD1, ERLIN1, GRIN2D, CHADL, ADAM11, TECPR1, SPAG4, GOLGA1, RUNX1, MTARC1, LY6E, ACP5, ADCY7, EWSR1, MIB2, RIC8B, PDLIM7, CYBA, H4C8, MND1, SNX8, CCT2, PITPNM2, NABP1, TMEM129, SEC61A2, ATAD3A, CYTH4, PSAT1, MLXIPL, COMT, THUMPD3, MFNG, H2AC25, AGA, SRRT, RPL18A, ORC6, TONSL, DPP3, ZNF165, CNPY4, MIX23, HAUS1, CSNK1D, ASPNAT, DUSP2, MDK, RFC5, GALM, CUEDC1, NAXD, NEIL2, QRICH2, RPS6KL1, CAMTA1, RPL17-C18orf32, GSTP1, SPNS2, RAB26, CYP27B1, SUMO3, GCFC2, LAT2, DLGAP1, SEMA6B, STK11, NACA, TIMM44, MYO1C, FAT1, SS18L2, SOX12, MYO1E, NEMP1, ISYNA1, BFAR, H4C12, NPIPA1, TANK, DDX11, ZFTRAF1, CDC20B, ASPH, PRELID1, HMGN2, PRKRIP1, FAM89A, TEX30, C5orf24, PABPN1, ANKRD39, NRF1, MRTO4, SH2B1, NCAPH, SPATA20, CBX6, PRDM10, CRHR2, RPS24, RPE65, TRMT6, CNBP, CYBC1, STC2, ETV5, LAMA5, NAXE, RARG, SPOUT1, ARRDC1, INO80E, MESP1, AKAP19, RDH13, STX1A, STIM2, LRP8, IMPDH2, CSKMT, ESPL1, EVA1C, TASOR, ZNF503, TMEM201, ARID3B, CD68, LLGL2, IQSEC1, MST1, H4C14, PHYKPL, AZIN1, DEPDC5, GTPBP1, NUDT1, C20orf144, H2AX, SERP1, ITGA3, CCNF, FGFRL1, FAM131A, STT3B, NRTN, KLHL42, H3C13, E2F7, TRIM35, ADGRB2, NUP214, NRARP, DYNLT1, PLEKHG2, HS6ST1, SH3D19, KCNB1, RMDN3, GSTO1, PDCD6, SLC66A1, TCFL5, PPP2CA, TMED6, FANCM, LDB1, MOCOS, FBXO41, HOXB7, SLFNL1, LSMEM2, MSMO1, C21orf58, HAUS6, FGF19, PTMS, DAPK3, RNF216, YWHAH, DARS2, INF2, AGBL5, PPP1R27, C1QL3, DGKZ, EHF, NUP188, FERMT3, BLM, GPR151, KIF18B, KCNC3, TRABD, TALDO1, GAREM1, CDC23, POLE3, UBLCP1, CLIC3, SMPD3, ATP1B3, SORBS3, EXO1, PCLAF, LRRC23, UBXN6, KCNC4, MTBP, CENPI, H4C5, LONRF1, DOCK7, RNASEH2B, MYL6B, KREMEN2, CISD3, TUBB3, ANKLE1, PLEKHN1, TGIF1, SLC26A6, SLC35B4, SIPA1, PTGES3, ZSWIM9, HABP4, BICRAL, UQCC3, NUTM1, MDH2, SOCS5, MRM1, SUPT16H, NANOS1, MTRFR, REC8, SFXN2, ODC1, MCM2, HNRNPF, LARP1, EXOSC9, DENND1A, DOC2A, SLC25A33, CEACAM19, SFXN1, MICAL1, SPRYD7, ARL6IP6, UBXN1, MAP1S, ACRV1, ECHDC3, GGA3, DBN1, JPH3, UBE2G2, NTN3, TMEM18, CIMAP2, BEST4, SFR1, RBM12B, KIF7, ESRRA, CSE1L, RUFY1, SLC25A1, PFKL, EME2, RFC4, FH, PABIR2, RPA2, ASB8, SLC6A8, CPSF1, C9orf50, TRAF7, C6orf136, ANP32B, MTCL2, PHLDA1, ATP6V0B, SMAD7, RNPEPL1, ZNF721, CRLF3, CHRNA3, DPYSL2, PRAP1, IRF9, PWWP2B, CIC, H2BC4, CLIP3, KCNK7, CIBAR1, TSEN15, ZDHHC6, NEIL3, UBE2Z, IL3RA, RPL3, POLR2D, VSIG2, MMS22L, HSPA9, COX17, N4BP2L2, ATG4B, H2BC18, PSPC1, SLC25A10, NDUFB10, ARL16, H3-3B, ZNF691, ANLN, RGS3, H2AC11, CDK10, GNAI2, ZNF324B, TBC1D31, TRNAU1AP, VWA5B2, INTS1, SLBP, ZNF512B, PPP6R2, H4C11, RAC3, SPG11, B4GALT7, CDK3, MUC22, DPF2, DFFA, E2F2, BCAR1, UBA2, RTKN, IRX4, SACK1D, CCND1, LIG1, FBRSL1, ADCK5, SPDL1, MFSD2A, TRIM65, GNB3, RETREG3, PDF, RPL37, VPREB3, AP2B1, RFWD3, VEGFA, CEP152, MTR, ERVMER34-1, FGFR3, FGFR4, EIF3J, IARS1, USP1, ZNF184, CPOX, DIS3, PCGF2, TMEM106C, NUP210, GRK6, FKBP9, FLOT2, GAL, PRSS12, RAD51D, FN3K, MALSU1, DDX42, SLC17A9, VDAC1, BANP, SDC3, LPAR3, PELP1, CFAP43, NQO2, SPATA2L, TMEM190, ESD, PALLD, CKAP2L, UBE2T, GTF2IRD1, ELMO3, RAVER1, CCNE1, E4F1, LZTR1, PPP1CA, USP36, GLIS2, RRM2, RNF19B, MRPL43, OTX1, VPS4A, CHCHD4, ZBED8, MIMS2, GPI, SCLT1, CENPM, EXOSC2, JDP2, TMED5, SLC38A10, OR51Q1, ING5, NT5DC2, NOXO1, PKD1, TMEM240, FASN, SRSF2, ARHGEF19, MPHOSPH8, MUS81, NUP155, CCDC106, NOL3, XRCC3, SSR3, JPT1, ABT1, KIFC2, BIK, DNAJC3, CFAP276, RBM17, TREX2, TNK2, ADAT1, LDHB, CTBP1, NME6, MAML1, H2BC7, CEP55, MRPL14, DPH7, SHARPIN, CFAP92, ARHGEF39, DCLRE1A, RAD23A, BCOR, ENO1, ELOVL1, LIF, EPHB4, PSME1, RPN1, CDC6, DEPDC1, ADORA2A, BRI3BP, CD46, AIRIM, NQO1, BCKDK, DIS3L2, ATP4A, CASP8AP2, OR52D1, BCL2L12, PLA2G4C, LEMD3, COQ10A, SLC7A1, TRIB3, TBCCD1, GNB1L, H2AC4, FTSJ1, DDX46, RPL15, ZMIZ2, RPS21, HOXA9, SLC25A22, LGALS2, TFAP4, RPL36AL, H3C4, RILPL2, KLHL11, CXADR, EEF1A2, SRR, SMIM3, AXIN2, TCF7, MCM3, SLC7A5, GDF11, LSM2, TNFRSF13C, RNF151, TAF10, NR1D2, SDF2L1, LARGE2, FGF8, ITGAE, KNSTRN, ABCA2, SMCR8, PPIF, MSH2, SNAPC4, MUTYH, MROH1, EEF1E1, GGA2, FAM156A, CLBA1, SH3GLB2, PPP1R14B, PGAM1, DNAJC9, SF1, HELLS, LHFPL5, CDCA2, H3C1, FOXR1, DNA2, E2F8, KLHL17, NCLN, CHID1, TEFM, UQCRH, NPAS1, ATP5MG, POLE, INPP5F, DNAJC21, RNASEH2A, LRP5, EBP, SSTR2, MICB, EIF4A2, SLC35E3, SLC35D2, MIDN, KDF1, LBHD1, TRIM13, TMEM259, SRSF7, PRR3, N4BP3, CYC1, DHPS, CARMIL2, LRRC75A, KIF11, RNF183, EXOSC1, NOP58, FBXO32, UCK1, CBY3, EIF3G, CTSB, TIPIN, CAPS, EPS8L1, UQCC6, MRPS34, SURF6, BET1L, WHR1, EVPL, DDT, AIP, OPN1SW, FKBP5, MAPK8IP3, TBL2, MRPL57, MLPH, AURKB, SNX22, EFEMP2, BTC, SBNO2, MARCHF3, COX6B1, STAU1, GAPDHS, GOT1, CDR2L, SDHAF3, MYBL1, ABHD10, TCF20, TMEM238, TPM2, MRPS26, CDPF1, GAS6, RPS26, HADH, FOXO6, PCIF1, ERFE, SCMH1, MPHOSPH9, GON4L, LETM1, DNAJB13, ZNF132, TBC1D10C, DYRK1B, VCP, PGAM5, EIF4E, CRBN, ATN1, VPS33B, DUSP7, NRBP2, GNB1, SECISBP2, BIRC5, CDH15, NOC4L, ADORA2B, LIPE, COLGALT1, FOXM1, BOP1, DUSP6, NUF2, MCCD1, ATP5F1D, YWHAZ, CORO1A, MAPKAPK5, TLCD1, DDX20, CNNM1, CCN6, CHDH, AP5Z1, EZH2, PDZK1, RPL13, SEPHS1, KNL1, SMIM13, CNOT1, LRRN4CL, VASH1, NCAPH2, IDH3B, GUSB, RPL37A, HMG20B, SPTAN1, PRELID3A, RMI1, ATL2, IRF5, SNRPA, BMP6, RASD1, MCMDC2, GINS1, CAD, ZNF276, H2BC21, ALG1, HSP90B1, RNF34, TYRO3, SYNGR2, RNF225, NAP1L1, CBX2, ARVCF, CCDC102A, MAP2K2, STIL, KMT5A, SLC22A31, CHTF18, GPR153, MCMBP, TSC2, C9orf40, TP53BP1, F2, LDHA, MTA2, CEP78, HROB, POMGNT2, CYCS, RHOF, DHRS2, PCK2, CACNB1, ETV4, ZNF79, H1-4, H2BC17, RHPN1, B4GALT2, FADS1, MCRIP2, SCLY, RPL34, CCNA2, TBC1D2B, CIMIP2A, PKMYT1, GTPBP3, ASB13, SNRPB, LMO4, RPL39, NAALADL1, CENPK, MC1R, DHX8, MLST8, SMARCA4, STAR, SPRY4, ARHGAP4, HOXC9, ADAMTS14, VTI1A, GALNT6, MCM6, HTRA2, PEX12, C12orf57, CHMP2A, SAMD11, HSP90AB1, FSCN2, PHLPP2, LFNG, ACAP3, C19orf25, HMGB3, CENPO, PHF23, FUS, USP5, NUCKS1, RBCK1, PYROXD2, TNS2, NME4, SSTR5, KCTD15, DDI2, SUMF2, CENPA, TTLL12, COMMD4, LPCAT1, TMEM208, LRFN1, PDIA4, MAPK9, MMP17, ZFP36L1, RIBC2, PTPN6, TSPAN31, GADD45B, CHAMP1, TMPRSS9, KGD4, NIN, CHAF1B, PTK6, ZNF469, ATP5F1E, SYNCRIP, CANX, RPS29, ZNHIT3, PSMC3IP, ZFP36L2, H2BC26, DDX21, CHST12, CERK, NHERF2, TRMT2A, EPB41L4A, THAP7, HMGB1, SPMIP1, EGFL7, MRFAP1L2, PIK3C2A, CDCA5, CD74, DDIT4, H1-2, OTUD7A, RNF25, TAF2, CEP192, ZBED11, CD2BP2, THRA, KPNB1, SSU72, UCMA, CCDC78, DNAAF2, PDE4A, PPFIA3, INTS14, SQSTM1, UQCC2, NUP50, ANTKMT, ETS2, SLC29A2, USP24, ATP4B, KCNH2, PRICKLE3, SBF1, GCN1, FAM8A1, ST8SIA6, POLR1B, PHF19, ZC2HC1B, ENOPH1, BRCA1, JAM3, JUNB, FOXH1, ASB18, CORO1B, SUGP2, ZNF771, CAMK1, MAD2L1, ZBTB7A, FARP2, WBP1L, MARCKSL1, PIGW, TRIM11, SLC46A1, MLH3, NUP210L, ETHE1, H2BC12, PKM, PHB2, SH3BGRL3, HDAC1, MZT2B, CALML4, CFAP410, ACP7, HJURP, RPLP1, PEX10, REX1BD, CDC45, RAB23, NELFA, TRNP1, RANGAP1, RARA, DCST2, SLC16A4, DNAJA3, TMEM138, ASPSCR1, SERBP1, GSDME, HSPA8, PALD1, RNASEH2C, FLOT1, VWA7, VKORC1L1, GBA1, SIN3A, MEPCE, NDC80, GPD1, F3, TXN2, FSTL3, STAB1, SPSB2, EMILIN1, TUBA3E, CALML6, H4C1, CNOT10, KAZALD1, ASIC4, IDH1, AP1M2, SRCIN1, AOC2, BBS4, ANKRD36, INSIG1, AKT1, PIP4K2B, SETD1B, IQCB1, SPC24, H2AC7, CAMK2N2, PTMA, CALM3, AGO2, CACFD1, RPL8, SIGMAR1, ENOSF1, SRRM3, ATF4, ITGB1BP2, POLA2, DCBLD2, PLXNA1, MYL6, CHST15, LRRC41, HNRNPL, PGD, SEPTIN1, ZMPSTE24, LAD1, PLEKHJ1, GGCT, SLC39A14, NDC1, RACGAP1, ACAT2, YBX1, TPX2, ACO2, SUMO2, POLR1C, BCAM, TNPO2, PSMG4, MRPL49, MPG, DNAJC10, MED16, TROAP, RCC2, HSPA5, DVL3, PDXK, H3C12, THEM6, ARPC1B, ATXN2L, TYMP, SNAPC2, GANAB, TBC1D24, DAZAP1, ZNF589, SGPL1, HRH3, ALDOC, RPS3, DHX9, ESPN, BACE1, PHF5A, NR2C2, CNDP2, NR2F6, IQGAP3, HNRNPD, CSNK1G2, GLT8D1, P2RY11, CBX4, ZNF609, SURF4, TREX1, DNMT1, ANP32A, CAND2, CEND1, TRAP1, RBP1, DBF4B, PDE5A, IL17RB, PYURF, ELP5, INPPL1, ATAD2, ITFG2, LGALS1, MYBL2, PCDH7, DCLRE1C, TSPAN3, COMMD5, RNF149, RRP7A, PPP5C, CPNE7, POLE2, DHFR, ACACA, PMS1, REEP4, MCM10, TNS4, ACTG1, AGAP3, RPS19BP1, E2F3, SAE1, ERFL, NR1D1, SLC25A19, ZNF239, QTGAL, SLC4A5, PRPF31, PRR7, PRKDC, PCYOX1L, TOP2A, RAB11FIP5, SPINK8, GPSM1, GPR162, ARPC5L, MRAP, XNDC1N, CDC25C, WDR38, HPDL, ALDOA, OR51B5, PLEC, PRMT3, SDC1, GSTO2, CSRNP2, YDJC, FAM168A, EMD, WSB2, H2BC5, IFT20, TKT, SF3A3, ARHGEF16, TEDC1, MED8, TUG1, ITGB4, ATP6V1C2, RPL11, PLP2, NTSR1, PLAC8L1, SIRAL1, MAD1L1, JPH1, FBXW5, CNPY2, PHGDH, ATP5F1A, H3-7, DPY30, AOX1, TMEM181, TULP3, SNAPC5, H4C3, ASIC1, CENPV, ESCO2, RUNX3, ACAP1, RNF167, THBS3, OR51I1, FBXL18, SNAPIN, GIT1, SRSF10, HOOK2, CRLS1, MYLK2, GTF2IRD2, PITX3, HAUS8, MOSMO, RABL6, PUS1, CCDC17, RBM14-RBM4, PLXNB2, CPSF6, CASKIN1, AK2, NIPSNAP1, SPIB, RPS4X, IL4I1, TRA2B, TRIM45, CTU1, CYB5B, SPIRE2, RUSC1, NECAB3, FBXO10, ARTN, ZNF316, FGF18, ZWINT, LRR1, VPS35L, EIF4EBP2, XPO6, BRICD5, NACAD, TEAD3, ZNF92, DNASE1L2, UHRF1, RRP1B, FASTKD4, RPUSD1, GABARAPL2, ID2, C6orf120, VILL, TMEM80, BTBD2, ACTB, ZNF519, CMC2, DNMT3B, PRR14L, PLCH2, C1QTNF8, CHPF, PVALEF, MKI67, SMTN, PPIB, NPC2, THEMIS2, RRP9, SPINDOC, SLC38A5, SAPCD2, GOLGA2, PILRA, TYW5, CDKN3, TRIOBP, SLC6A9, PFDN5, CEP131, VGF, CYP24A1, ZBTB25, XBP1, TCAF1, POLA1, TRIM52, CABLES2, CARD8, PRKCSH, DDX25, FAM89B, GATC, GRTP1, GRIN1, ZNF81, MELK, EEF2, SRSF6, FANCA, SIDT2, SIGIRR, VHLL, EIF2S3, ZMYND19, SLC3A2, PABPC1, WDR90, CPSF7, BOLA1, CEBPA, SKA3, FAM111A, ADAM15, GLRX5, BRWD3, FASTK, ARL6IP4, FSCN1, TMC2, AMD1, DYNLL2, SSH3, RPS6KA4, FAHD2A, FBXL15, DBF4, FBXO17, CA9, OGG1, EMC8, COX7C, RPL10A, YPEL4, ZNF778, ORC1, ANKRD13D, SLF2, PHF1, CEP72, FBXL3, DGKH, RPLP2, WDHD1, NDUFS5, PANK2, TMEM116, CFAP119, RNF10, THAP3, PRKAB1, EHBP1L1, CPT1C, CABIN1, RAB12, DUT, ZDHHC12, SPC25, FHL3, PTTG1, NFKBID, SACK1E, RPS20, NOP14, SEPTIN3, RPL28, DTYMK, AGPAT2, MGAT4B, CEBPG, PTBP1, RECQL4, SLC25A28, H4C2, C2CD2L, PCNT, RCCD1, ALG6, GRK2, L3MBTL1, SUPT4H1, POMT1, LONP1, MACROD1, KIF23, IFT140, ALDH18A1, ZNF446, PKLR, GMPS, TOMM34, MRM2, CMTM4, IMMP1L, RPS9, RAE1, GPR137, BAZ2A, PITPNM1, SPATA32, CSDC2, PRPS1, DTL, RNF139, GMPPB, KCNG1, ONECUT3, RNF44, IFI30, ST3GAL6, SECTM1, SPEF1, VRK1, POLR2L, CENPH, SBSN, OSBPL10, FANCI, TRIM47, EMSY, RPL36, MAST1, ERF, TERT, ZNHIT1, TCF3, GLE1, DNASE1L1, DDX51, DNAH14, VHL, UQCR11, GLI4, PAK2, PKP3, PLAC1, FAAP100, CLUH, SLC19A1, SRM, IFNAR2, CDKN2D, DNAJB12, NFATC2IP, RPL19, MRPL51, CDC42EP1, MYH15, RPS16, KIFC1, RAD18, CBARP, NSMF, MVP, UQCRFS1, H3C14, RPS7, TUBGCP5, AEBP1, ASB6, IPO5, FBXO11, GRAMD2A, FNBP4, ZFPM1, RAB5B, RUFY2, CRAT, TUBGCP3, EEF1AKMT1, IZUMO1, EVA1B, CLCN2, NOLC1, P3H4, TACC3, NHP2, GCAT, PIM3, LMAN1, ZDHHC11, LTBP2, CCDC14, DOK1, UNG, SLC39A4, FADS2, USB1, ZNF575, NEK10, TAOK2, CNN2, GBX2, CIRBP, TOMM40, LIAS, PPP1R12C, RPL27A, STXBP5L, SLCO4A1, MLLT6, H2AC14, CELSR2, SUPT20H, KCNAB1, HSPD1, HR, SYNC, TFAM, MTA1, ZNF251, TRPM2, PNKP, PIF1, NR4A1, H4C15, IL34, MAPK12, SGPP2, PLIN4, IFFO1, TFDP1, PRF1, ADGRL1, PARP16, RPL21, NAE1, GATD1, SLC12A9, NACC1, GEN1, PLK4, HDAC4, RPL14, CTU2, HSPA12B, SCARA3, TCOF1, ZDHHC8, TRAIP, GPAM, ANKS6, RBM15B, BCAN, APC2, DHX16, PPP4C, LMNB1, MXD3, LRRC26, MYLK3, SCG5, C1orf159, MAP4, NIPBL, CDK1, AHNAK, MCM8, NPM1, RNF123, DHCR24, RFC3, TEX2, NUCLEOLIN, RPL29, DNAH11, NFIC, INAFM1, KIF1C, EIF4A3, XRCC2, OR51I2, DENND4B, ATP2B3, SMC2, SNRNP40, C18orf54, GNG13, HNRNPA0, KAT6B, PTP4A3, HSPE1-MOB4, MZF1, TRIR, HSBP1L1, PPIA, FANCC, SARNP, POP7, MRPL36, TAF15, WEE1, CLDN19, SLC7A10, EMID1, KLHL32, CDCA8, KCNH3, SPHK2, CDC25A, NANS, MASTL, TUBG1, LARP4, CIP2A, POC1A, GALNT7, SH3BP4, GCLC, HNF1A, PFKP, EIF3K, ZGRF1, SRPRA, DIDO1, COL7A1, ECT2, ADAMTS6, C22orf15, FNDC8, LRRC45, NTMT1, ZNF34, UBALD2, IPO9, TRIM41, CRYBA1, ANKLE2, AURKA, JAK3, PTGDR2, YWHAG, SLC25A6, ARFGAP2, NDUFAF4, PIEZO1, C1QL4, IPO7, UBE2D3, AADAT, FOXP4, FRMD5, COXFA4L2, SCARB1, H3-3A, TMEM126A, KIF22, TMPO, MIS12, LPCAT3, RWDD2B, FBXL16, FLNA, APRT, NUDT19, ABCF2, HMGA2, ZC3H18, ST3GAL2, CDC42EP4, SPTSSA, ZNF696, DMTF1, RNF222, DYRK4, MAGOHB, SH3GL1, COPS6, FANCD2OS, KLF10, NUDC, CCNB1, SRXN1, ZP1, PRIMPOL, TRAPPC12, APTX, CDK18, VWA1, MRPS25, PTDSS1, ARHGEF10, EXOSC6, COMTD1, WDR53, RTL10, AKAP5, C1orf216, ARF3, TUBB, GPR180, JAG2, PRMT6, ZNF695, DHCR7, GOLGA8B, PRMT1, THOP1, CENPF, P4HA1, CMTM1, WDR62, TRPV1, MARCHF1, EEF1D, TRIM17, TRIM59, DDIAS, SUSD5, FBXO6, PUS7, KLC1, PAQR4, PA2G4, RPA3, ATAD3B, UGGT1, CUL1, PHLDA2, PFN1, PGP, CBX3, SLC29A1, CARHSP1, PFKFB3, GPR3, FZD9, PCNA, HES1, XPA, CLTCL1, SNX32, NDRG4, RAB6B, YRDC, UBTF, HNRNPU, SYNGR4, PLAT, TAF9B, SHISA8, SLC25A12, SLC16A3, UBE2C, RPS10-NUDT3, GP1BA, POLR2H, RBL1, NEK2, RPL22L1, KCNJ14, APEH, TUBA1C, CENPX, ERN2, HERC2, C4orf46, LCORL, PISD, IMPDH1, TPPP, AHCYL1, RAD51C, RNF24, BUD31, NME2, KPNA2, B4GALT6, RGMB, KDM4B, PAICS, APOE, LSM8, CTRL, RPL7, HPS3, RIPOR1, AKT2, MMP14, CDCA7, CDK5RAP2, H4C4, MYO1A, NUP58, KAT5, TAF12, SCRIB, MRPL34, GNAS, G6PD, DVL1, AHCTF1, TMEM198, ARPP19, MZT2A, GMNN, SLC2A11, TNFRSF25, PTOV1, POU2F2, PACS2, ZNF367, SFXN4, NOP56, ITPRIP, MKX, PTPRE, CDC7, ZNF180, CUEDC2, RNF4, THADA, GCH1, C2CD4C, LOC400499, TTK, XPOT, MPV17L2, PTGES2, RRP36, LSM4, H2AC13, PHKG2, IRF3, PFAS, DCAF16, ADGRA2, PRKACB, PYGM, ADSS1, TCP1, CEP290, TRAPPC4, HDGF, TRMU, HSF1, CD4, ACSF3, BLOC1S4, GAMT, POLG, TSPAN14, ARHGAP11A, H1-10, IRAK1, C5orf15, MTCL1, DIP2A, CKB, P4HB, TMEM70, TMEM115, TRMT10C, PIH1D1, TMEM101, AP2S1, UTP23, SLC20A1, EEF1AKMT2, NDOR1, FBXW8, MACROH2A2, CLEC11A, CRACR2B, FBH1, TIGD5, ID3, CIAO3, GPS1, HNRNPA1, USO1, KCNQ2, KIF26A, PCBP2, H2BC14, ACYP1, FHIP2B, PCYT2, SELENOW, ECI1, SSBP4, TESK2, KDM1B, LMNB2, ANKRD1, EPS8L2, CHSY1, DEGS1, NCBP3, PDE6A, PHC2, RAN, CDCA3, TLCD3A, ITPRID2, AIF1L, PDXDC1, GINS3, CNIH1, RBM4, INTS11, GALK1, H3C10, SLC35H1, MTFR1L, TPRA1, SMIM45, SPATA33, CASP2, EPHA10, ESYT3, ILK, FBXO5, DECR2, SLC30A3, TMEM140, TIMM8A, CADM4, KAT2B, ARHGDIA, MTNR1A, TSSC4, SPCS2, RNF126, RPL36A-HNRNPH2, MFSD12, DUS1L, LMF2, ATIC, LRRC59, MPL, FAM53A, TPT1, HEATR9, PGAM2, SCD, GDPD2, RHOC, CDC42EP2, MBOAT7, ASPM, STMN1, FOXL3, HINT1, TCF25, MANF, AMH, SHMT1
